Paper: PMC12894024
Source: Rummagene, which extracts columns of genes from supplementary tables. Genes are given as human symbols even where the study used another organism, and not in the table's order.

Column: DataSheet1.docx-1-Gene; DataSheet1.docx-5-GeneSymbol
Genes (18): TRA2B HUNK QTMAN TAF8 ZNF70 DUOXA1 CALCR ZNF784 EFNB2 UBE2V2 COLGALT2 RNF157 MYO5A CHURC1 ATP11C CAPN15 WDR5B FAM3B
